Paper: PMC7864325
Source: Rummagene, which extracts columns of genes from supplementary tables. Genes are given as human symbols even where the study used another organism, and not in the table's order.

Column: cancers-13-00384.nxml--A
Caption: LUAD (such as the genes mentioned in this text, analyzed in Figure 2 and **Table 2**)  Co-occurrence of frequently altered immune genes in the TCGA pan-cancer LUAD dataset (n = 507). Queried genes (IFNG, IL10, IL6, CD4, B2M, CD274, MMP7, HAVCR2, PDCD1, IL17A, CXCR2, TNF, MMP12, CXCL6, NFKB1, PPBP, CXCR1, NFKB2, TGFB1, IL18, CTLA4, CCR2, CXCL1, CXCL2, CXCL8, IL13, SPP1, IL1B, IL4, CCL2, CD8A) were never mutually exclusive but frequently co-occurring (COOC; indicating oncogene addiction). p, probability, hypergeometric test; q, probability, false discovery rate. Data are freely available at https://www.cbioportal.org/study/summary?id=luad_tcga_pan_can_atlas_2018 [43,44]MMP12CXCL8CXCL2CXCL1PPBPIL4IL18
Genes (8): PPBP, CXCL1, IL13, MMP12, CXCL2, CXCL6, TGFB1, MMP7

Column: cancers-13-00384.nxml--B
Genes (7): IL18, CXCL1, CXCL8, CXCL2, IL4, PPBP, MMP12
